Gene lists read by software from the paper's tables and supplementary files (Rummagene). Names were converted to human gene symbols, whatever the organism studied; row order is not kept.

Genes (8): ATM, GCA, GCG, GGT1, GUCY2C, MPG, PCYT1A, QPCT
Column: mmc1.pdf-2-Unnamed_5; mmc1.pdf-3-Unnamed_5
Caption: See also Figure S1 and **Table S1**  Document S1. Tables S1, S2, and S5

Paper: PMC8241654
